Paper: PMC11497678 (part 2 of 4)
Source: Rummagene, which extracts columns of genes from supplementary tables. Genes are given as human symbols even where the study used another organism, and not in the table's order.

Column: ALZ-20-6205-s004.xlsx-Sup_Table_3C-Names
Genes (1303): SPON1 CTSH MANSC1 TKT PCDH9 EFNA3 CTBS STX12 CNTNAP5 ATRN PDGFA DPT CTSO QDPR VTN DPP6 CCDC126 SERPINA1 CHGA AP2A2 ANPEP CDH10 NPPC CDH7 PEPD LUM CLIC4 TIE1 C5 MT1E C3 UBB PPIC SCN3B SMOC1 CPAMD8 PPIAL4E SCG2 ALB FCGR2A CETP C4BPA MAN2B1 FGL2 B4GALT5 ANXA5 PTPRZ1 AJAP1 VAPB GPR158 DNER C1QB DDR1 LRRN1 SAA4 WSCD2 IL6ST SEMA4D TEX15 GPI MT1F ERAP1 VCAN TK2 SERPIND1 HBD SUSD5 PZP GOT1 PENK NLGN4X NPDC1 CANX PRKCSH FCN3 SNED1 CP C2 HGFAC CRISP3 SEMA6B NOTCH3 DLK2 SPRING1 NECTIN1 SGCE CHST15 METRN GMFG VNN1 GDF11 ECM2 CPE SERPINA7 EXT1 CACNA2D3 PRRT3 GALNS ICAM2 LRP8 IL18BP PPT1 TAC1 CLSTN1 PTPRF B4GALT1 ANGPTL2 CHI3L1 C1QA CHST10 TPBG PEBP1 SEMA3A LAMP1 LPL HP PLA2G15 APOM CLSTN3 BPNT2 PTPRG FAM20B QSOX2 WDR1 CLEC3B FETUB IGF2R CFB APOA1 METRNL ITIH2 RNF13 LAMB1 LTBP2 CBR1 CSF2RA CPQ POTEF TMEFF1 GZMH DCN ROBO4 PITHD1 DPP3 PGLYRP2 DCD GRIA2 C4A ADAM22 HPRT1 XPNPEP1 HEXB AEBP1 MXRA7 PCSK9 ITGA7 KIT PRDX1 IDS PCMT1 HEG1 IGLL1 NXPH4 VAMP2 ATP6AP1 USH2A DBI OPCML CNTN3 LCN2 PRAP1 SPINK1 SERPINA3 GPX3 NUCB2 MARCKS EGFR UBA52 SEMA6C ACTBL2 SHH NRXN3 CADM4 MDGA2 NSG1 COMP UACA MT2A HYOU1 PLTP LCAT STMN1 SCG3 SERPINB6 ATF6B UBQLN1 DKK3 CD99L2 GDI2 CAT CBLN4 NICOL1 PTN LAIR1 UQCC4 SERPINF1 CAMK2A HSPA1A HBB MMP11 L1CAM TMEM132E EFEMP2 C1QTNF4 BTD PLD3 OMG VAMP1 PBXIP1 LSR RNASE6 PON3 ENO2 C1QTNF5 PARK7 BCAM POFUT4 CAMK2D CXCL16 DDAH1 SST MANBA FSCN1 PAMR1 KRT5 RELN KRT9 LCP1 WFDC1 FGB FOLR2 CD99 MAN2A2 PRCP NTNG1 COL1A2 APLP2 HSPA8 EPHA7 IGFALS MMP17 ABHD14A MAN1A1 MGP ITIH1 OLFM2 AZGP1 PTPRK HSPE1 SSC5D GNS HSP90B1 HABP2 HS6ST1 MIA3 SEMA4C CALB2 PCDH7 DNAAF1 BMP1 NEO1 YIPF3 WFIKKN2 HAVCR2 PEBP4 PLXNB3 EPHA10 AGRN UNC5B CFP SMPDL3A C6 CFD CCL14 GPLD1 COLEC12 CSPG5 DMXL2 COL4A1 IGSF1 FAM174A VIM SKP1 TRHDE HAPLN2 ABCA2 B3GAT3 APOC3 KRT222 RGMA CD44 PDGFB APOD AP2B1 CPB1 ROBO2 ZP2 LOC102723407 DLST APOH ST8SIA5 CHID1 VSTM2A ADAMTS8 CDH5 PLOD3 MSLN RTN4RL1 PRSS23 ADGRB3 POSTN LDHAL6A CPB2 POTEI PRRG1 CD9 PCSK2 SLITRK3 CD248 RNASE2 LYVE1 LRIG2 KRT27 CNR1 CSPG4 SULF2 FRRS1L SELPLG DDB1 BST1 HSPG2 APOE GLRX OAF BCAN SBSN FBLN5 C8B ACTC1 SPINK6 SH3BGRL TNFRSF21 SLITRK5 SERPINC1 CRB2 F12 RTN4RL2 EPHA5 CXADR OLFM1 B3GNT9 B3GNT2 NLGN4Y NEU1 OMD NBL1 TNR ARMH4 SERPINA5 FBLN2 RCN2 MIF CHST3 NGFR TXN NEGR1 PGK1 CLN5 ADM CALB1 RMDN3 ASPH TFPI DOCK10 TMED4 CAMK2G DRAXIN SIRPG SMPDL3B HPR CLEC11A CCN2 CDH22 NLGN2 HRG ITGBL1 GALNT16 MST1 SYT4 GLG1 NPY PTGDS MSN S100A6 MAN2B2 DIPK2B C9 ANXA2 S100A4 NELL1 CFL1 ABI3BP KRT12 MAN1B1 CHST8 NRGN RBP3 LAIR2 CENPF QSOX1 A2M PTPRR FGFR2 ADAM11 APOA4 ITM2B CCK NELL2 CDH6 AQP4 GSTO1 SLPI RARRES2 EFCAB14 MT1G GSTP1 ADAMTS1 HSPA9 LDHB DLD ACAN APMAP TNNC2 SRGN DAG1 GALNT10 PLXNB2 FUCA2 RCN1 NEDD8 PHLDB3 KRT24 CUTA PCDH8 CDH15 PDGFRB C1RL BLMH SAA1 CDH13 CDH18 SHISA8 ESAM CD55 COL1A1 ESD STK31 MEGF8 BCHE C16orf89 SPOCK1 FAP VWA1 GLO1 PRG4 NTRK2 KLK11 SEMA6A SHISA4 NXPH1 GGCT GRB2 AFM PGLS CNTFR ACTG1 B4GALNT1 CHRDL1 CNTN1 ADAMTSL2 TGFBI PGRMC1 ORM2 CACHD1 DSC2 PREP VAPA FAM3C PCDHGC3 GSS SLITRK1 ST6GAL2 KRT16 TUBA1C GALNT6 TMEM25 UNC5D ADGRL3 OGN LYZ NOTCH2 MGAT5 CDH4 ECRG4 HLA-DRA MXRA8 SLITRK4 SPARCL1 CDH1 COL3A1 C4B HFE CLASRP CLSTN2 NDRG4 INHBB ITIH4 MPZ GDI1 PCSK1N NQO2 VCAM1 NCMAP SOD3 LTF COCH SPOCK2 FABP3 KRT6B LRG1 TMSB4X APOF TAGLN3 MDH2 GPR37L1 JCHAIN IMPA1 ATP1B2 KRT10 CAMK2B CHAD PVR LIPA MT1H DPP7 AGA MGAT3 WFIKKN1 PPIAL4G NSF ADAMTS4 CARTPT ING2 CBR3 FSTL1 SPON2 SEMA6D CD163 ACE C1orf56 HS6ST2 NRP2 DES FUCA1 CAPG SYT1 KRT28 COL6A3 SLC39A12 LMAN2 VWC2 COTL1 SLC39A10 SELENOF APOB TALDO1 LRRC4B STAB1 EPDR1 ANGPTL7 PDYN WBP2 DSG2 AMY1A ACTA2 CD14 NCSTN PCDHAC2 SERPINE2 SEZ6 A4GALT FAM171A1 PKM CANT1 MGAT2 ITM2C DNAJC3 MFGE8 LGALS3 NPTN UBE2V1 TYRO3 CTSS MT3 FMOD KCTD12 PROZ LGALS3BP FGFR3 CTSV CTSK KIAA0319L ART3 TNC TFRC F13A1 APLP1 DIPK1C S100A1 ICOSLG TAFA5 SERPINF2 NPEPPS ACP2 GRN ACHE LGMN COL18A1 KNG1 GSR ENPP6 IL1RAPL1 SCG5 SOD1 LAMP2 CFH WDR11 RIDA GPR37 LINGO1 IGFBP3 ACYP1 B4GAT1 PRSS2 CDH9 DTD1 APOC1 STMN2 ARSA TCN2 TWSG1 MOG APOC2 DEFA3 PIANP SERPINB1 THBS4 FBLN1 TMED7 SHBG TUBA1B COL4A2 GAS6 ADGRB2 PNOC ERBB4 CDH11 SEZ6L PRELP PCSK6 KLK7 NPTX2 PLEKHB1 NLGN1 HSPA2 GALNT2 CLU FAH KIAA1549L EFNB1 SELL GLOD4 IFI30 SYT7 CHST12 SIAE FCGBP BSG INPP5D CSF1R ROBO1 FURIN ATP6AP2 IGSF21 TXNDC5 MT1X VSIG4 OXT UCHL1 B3GALNT1 AGT CHGB CST3 TMEM132D GNAS F11 LDHA RTN4R C7 CPXM2 SHISA6 PRDX4 METTL18 SCGB1A1 PALM MRC1 NDRG2 PPIAL4D ANG ALDH1A1 NFASC HLA-G SORCS3 PGAM1 CSF1 TAC3 CRELD1 CALR TMPRSS13 CNTNAP4 RPS27A WSCD1 PTPRJ MATN2 LRP11 MEGF9 CPN1 NEFL LTA4H ACTB CA11 CBLN1 ZNF648 SHISA5 MERTK PLS1 CFI AKR1A1 VSTM2B F13B CALY NRN1 DMKN LYNX1 ATOX1 MT1B FSTL5 FOLR1 EXOC3L4 RNASE4 IGLL5 NPTXR SIL1 POMGNT1 GPC1 CEL TGFBR3 MFRP MIA MFAP4 GALNT1 IFNAR1 GAPDHS LAMA5 PRKAR1A RBP4 PIGR XAB2 FOLR3 IFNAR2 ALDOB FLNA NRXN1 SEMA7A MMRN2 NAGLU NTM PROS1 SQSTM1 STMN4 SEZ6L2 CNTN2 SPP1 PDIA6 ADGRL1 ADGRB1 PLXNA2 SEMA3G COL6A1 ENO1 LILRA2 TMSB4Y EPHA4 ACTA1 GAPDH GOLM1 FCGR2C AMY2B ADIRF PLGLB1 RECK CTSD XYLT1 PLG SERPING1 MSTN C8G HDHD2 SEMA4B IGFBP2 VASN EDN3 TTLL6 SCRG1 PON1 CHIT1 UBQLN2 YWHAG ICAM1 CLIC1 TIMP2 PRDX2 SLC34A3 ITIH3 PSAP C1QTNF1 DPP10 PIK3IP1 DEFA1 MINPP1 ASTN1 HYI CHRD PPIB SEMA3B PTPRM NPC2 MAG RNASET2 ORM1 CDH8 UBQLN4 UBC TTR RAB1A IGFBP5 BGN ADA2 LMAN1 GMFB RTN1 PODXL2 COL15A1 FAT2 CNTNAP2 PRRT2 SRPX MYOC PTPRN2 CALM1 GLDN TMSB10 ISLR CHL1 VMO1 PGM1 CYCS HSPB1 CA10 CD5L SORT1 PPIAL4A SLC3A2 ABCB9 FCGR3A PLOD1 COL21A1 GALNT15 HAPLN4 GOLIM4 PCP4 PDIA4 NAXE GOLM2 LRRC4 TMCC1 PROCR MANEAL CNDP1 C1R MYDGF PCOLCE GC HJV RGMB CA1 CXCL12 SPARC QPCT MDGA1 CELSR2 ASAH1 ADAMTS2 JAM3 CDKL1 ACYP2 CD109 LRTM2 ENPP4 DSC3 LAMC3 FSTL3 ENPP5 TGM4 MELTF PRDX6 GAA THBS1 MGAT1 TMEM59L SERPINA6 IGLON5 VWF C11orf87 CA4 PLXNB1 ENTPD6 FRMPD1 CSTB SLC6A1 KDM2A EPHB6 NCAM1 ALDOC TRIM3 PRSS1 CCER2 NUTF2 NDST1 CKB GPNMB TIMP1 PTPRN SELENOP IL1RAP KRT18 HBA1 CTSB ERP44 APOA2 BASP1 JAM2 TUBA1A HYAL1 RAB35 PFN1 THBS2 PPIAL4C TATDN1 WFDC2 TPI1 FKBP2 SIGLEC14 PILRA LAMB2 COL28A1 ADAM9 GASK1B CADM2 HSPA13 APCS TNXB TMEM132A HSPA5 ST6GALNAC1 ALDOA ST8SIA3 DGCR2 TF PTPRS SIRPB1 ADAM23 UNC5C KRT14 ATP1A2 ADAM10 LY6H NRXN2 PTPRT AXL JAG1 SORCS1 SEMA3F MAPT F10 CD200 CACNA2D2 SAA2 RAD23B CYRIB GDA LTBP1 ACACA AMBP KRT26 SF3A1 PPP5C SERPINA4 HEXA F5 SLIT1 SPINT2 PCDHGC5 FKBP1A CFHR2 ISLR2 FGG EIF4G3 GFRA2 GGH IGFBP7 CTSZ COL5A1 F9 FN1 EFNA1 VGF THY1 OR2AG1 RTBDN CBLN3 GALNT18 MASP1 GALNT7 KIAA0319 ICAM5 EPHB2 VCL FITM1 C1QC PLD4 SUN3 AHSG CEMIP PLBD2 YWHAZ APOL1 LGI1 MMP14 APP MB CD93 CA2 MDH1 CHI3L2 LRRTM2 AKR1B15 GPC4 DNASE2 SFRP4 UBE2L3 CRYM CBLN2 KITLG TGOLN2 SCN2B TPD52 BDNF PCDH10 NAGA PCSK1 CFHR1 S100B FAIM2 CTSF C8A LOC102724971 SNCA CADM1 GOT2 PTPRD BGLAP GINM1 TMEM132C DCC COL14A1 TPP1 LSAMP MAN2A1 PRNP EMILIN1 VAT1L IGF2 XXYLT1 LAMA2 SERPINA10 KRT1 ATP1B1 GSN LRP1 CFHR3 KRT2 SELENOM BMP6 KLKB1 CRABP1 ULBP2 SIGLEC5 SNCG SELENBP1 FABP5 CLUL1 PLD5 TNFRSF12A IGFBP4 OR2AG2 PROC B2M NENF NRP1 CPD NCAM2 CNTN4 FGFR1 GNRH1 SLC38A10 GFRA3 RNASE1 AMY2A MAN1C1 CLUH PGAM4 FRZB EXTL2 VAMP3 IGFBP6 MRC2 OPTN SIRPA SPOCK3 EMILIN3 CPN2 SLC5A5 MDN1 HK1 STC2 SCN4B MEGF10 CRTAC1 NPM1 COL12A1 FAM20C F2 PI16 C4BPB NID1 CDH3 SERPINI1 GAP43 LGALS1 CYTL1 MDK TPM1 ACTG2 PCDH17 SEMA3C HPX PLGLB2 LRP1B PDIA3 FAM234B TIMP4 LFNG YWHAB SORL1 CGREF1 SPINT1 PGK2 OLFML3 LTBP4 LDHC CTHRC1 GNPTG GRIA4 ADAM15 C1S TREM2 MMP2 FBN1 NCAN CST6 FTH1 LAMA4 CTSC PLXNA1 GBA1 SDF4 ENDOD1 KLK6 ELN PLXDC1 FGA EFNB2 TPM2 HBZ OLFML2A PCYOX1 S100A7 P4HB S1PR1 CNTN6 PGRMC2 TMEM132B SORCS2 CDH2 MAN1A2 CPVL NTRK3 PPIA SOD2 PSAT1 PCDH1 ENPP2 PAM GM2A CTSL COL6A2 SCUBE2 NPTX1 GALNT17 POTEE HEPACAM EFNB3 C1QTNF3 FSTL4 IGSF8 SH3BGRL3 TAGLN NRCAM ECM1 MLEC GABARAPL2 SCUBE1 ALCAM ITIH5 CADM3 PAPLN LBP HTRA1 TBCA FBLN7 EMILIN2 CRISPLD1 CD81 NID2 GANAB PVALB RAB1B CDH20 PDGFD SMPD1 YWHAE PLXDC2 LAMC1 TAFA2 FCGR3B YWHAH EXT2 CD59 NUCB1 EFEMP1 TNFRSF1A MCAM CACNA2D1 CTSA MT1A CLMP GALNT13 UGT8 CPM BLVRB A1BG HS6ST3

Column: ALZ-20-6205-s003.xlsx-Sup_Table_4A-Names
Genes (1320): UBE2L3 PDGFRB TPP1 HJV ANGPTL7 EFNB3 CCK CCN2 FITM1 EIF4G3 FAP SH3BGRL3 FTH1 SPINT1 IGF2R CKB PALM TPBG COL14A1 CLIC1 DCC WDR11 LYZ SERPINB6 CTHRC1 DOCK10 CLSTN2 CDH3 NCSTN AKR1B15 BCHE IGFBP6 RAB1A VAPA HTRA1 JAG1 MRC1 FURIN DRAXIN GALNT15 HBA1 NID1 MAG SPINK1 C1S B4GALT1 VIM MSLN PSAP CADM1 CRISPLD1 NRXN1 CXCL12 ATP6AP2 KIAA1549L ADAMTS2 NDRG4 MMP17 LRP1B MXRA7 EPHA10 TNC ITIH5 PLXNB2 TGM4 NELL1 CNTNAP5 CD44 ESAM PZP SELENOF CTSD EFEMP1 MELTF GSTP1 PTPRG FAM174A ALDOA GABARAPL2 C8B PEPD GALNT2 KRT18 KRT25 IDS APMAP CLU PCP4 NEDD8 CRABP1 NOTCH3 MANBA ENPP5 FBN1 PROS1 CLEC3B APOC3 APOC1 SORCS1 SHISA4 PON3 PROZ C4BPA CFL1 FMOD SAA4 TIE1 GAS6 LGMN VWA1 WFIKKN2 DCD EGFR PARK7 GOT1 GGCT HK1 CPXM2 KRT14 S1PR1 B3GNT2 CHRD CUTA AMY2B C7 CD5L PGK1 FBLN1 LAMP1 SERPINA5 SEMA4B VCL PLS1 RNASE1 ICAM2 CDH2 MGAT5 KRT24 SHH PPIAL4A CCER2 RTN4R DMXL2 UGT8 GAA XYLT1 TPST1 GPC4 STX12 SIGLEC14 MASP1 SHISA8 UCHL1 CALB2 LTBP1 SPP1 NFASC LRP11 DISP3 PRSS23 SHBG DEFA3 UBC PLA2G15 PRRT3 MGAT1 SMPD1 CLUH ZP2 POTEF C4BPB PILRA GPR37L1 CAT C1R CDH13 RAB1B HSPA1A PEBP1 DIPK2B METRNL UNC5D C6 CHST8 SPOCK1 PAM F5 CNTN3 MMRN2 HYI FOLR2 APOA4 PTPRD SERPINA7 ACYP2 MERTK DDAH1 KRT2 HLA-DRA ITIH2 DSC2 GLRX KLK7 SEMA3F CNTN1 IFNAR1 PENK MT1E APOF MDH1 FAIM2 CACHD1 SH3BGRL MATN2 DKK3 LDHB PRKCSH PTPRT HPX KNG1 IGLL1 FBLN7 COLEC12 SORCS3 MESD ACTB KRT10 CXADR PRSS2 GOLIM4 F11 OAF BCAN AJAP1 TWSG1 SORT1 CLUL1 SMPDL3A STC2 WFDC2 FUCA2 ERP44 NLGN4Y SERPIND1 CPN1 CST6 CHI3L2 LAIR1 GLOD4 THBS4 OMD STMN4 ITGBL1 NPTN PDYN CLASRP PLD4 SELENOM CTSK GALNT6 LAMA2 CD55 GFRA3 SAA1 ADGRL3 VAMP2 TUBA1C TAFA5 NLGN3 SEZ6L PVR CELSR2 SLPI TFPI C1orf56 IMPA1 GRIA4 JCHAIN ITM2C PIGR HEPACAM ANXA1 PTPRS TMSB4Y HRG EPHA4 IFNAR2 CFD HGFAC ESD FAM20B RAB35 ACTG2 CNTN2 ANXA5 DNASE2 NTM SIRPG MFRP CAPG IL6ST SPARC TTR ORM2 MAN1A2 CD99 MAN2A2 APCS CP F13B NICOL1 SEMA4D C16orf89 GALNT10 OPCML NENF TMSB4X KRT222 COTL1 ABCA2 HDHD2 MYOC PCDH17 PLBD2 GALNT7 RCN2 POTEE ARHGDIA TNXB PRSS1 MAN2A1 GSTO1 PRKAR1A ADGRL1 IFI30 CLEC11A CETP GMFG PRNP COL1A2 MDGA2 GLDN FCGR3B FETUB SELL CPB2 COMP RTN4RL2 AP2A2 MGP IGFBP5 NUCB2 CBLN2 HAPLN2 TAC3 NAXE ALDOC TAFA2 GPR158 LRRTM2 LYNX1 USH2A SPON1 ENPP2 KRT12 SERPINA3 TYRO3 LRRN1 MT1F ACTA1 LRTM2 SLITRK5 COL4A2 NXPH1 IGSF8 ACTG1 SEMA3C TMED7 CDH9 VASN GDI2 TRIM3 LTA4H GALNT1 NECTIN1 KRT9 GAP43 CEND1 APOB SLITRK1 PTPRF MYDGF MANEAL MSN RCN1 SEMA3G CALY FSTL1 FLNA IGF2 CDKL1 TK2 PREP YWHAG EIF4B SLITRK4 MDH2 ENDOD1 MT1G MANSC1 TGOLN2 PFN1 CD163 F2 WBP2 METRN RNF13 SERPINC1 NQO2 CFH FREM2 SLC39A12 GOLM2 ASAH1 EXT1 PCOLCE APOH DSC3 PCDH10 SOD3 SOD2 HSPG2 S100A1 DNAAF1 XXYLT1 FCN3 NDRG2 CARTPT COL28A1 PITHD1 ACAN GGH PLXNB1 CANT1 GNAS TMEM132C CDH20 PCDH7 STAB1 YWHAB PAPLN CEL CDH5 C1QTNF1 AGA LMAN1 IGLL5 PRRT2 AQP4 CTSO XAB2 EXT2 PRCP PTN NGFR PPIAL4E PBXIP1 DAG1 KRT27 NRP2 CRB2 FGA METTL18 NPEPPS NPM1 TAC1 CTSS APOE AGRN PRDX1 SIAE ASPH LAMC1 PLOD1 B3GNT9 PPP5C TREM2 CLMP COL21A1 CFHR3 NRCAM TMEM132A EMILIN3 SMOC1 MGAT2 DPT GALNT18 PRRG1 HS6ST3 TMSB10 CSTB GALNT17 CCL14 PON1 ST6GALNAC1 ABHD14A FKBP2 OSCAR CTSC ITIH4 NRP1 NPY PRDX5 TUBA1A LOX HYOU1 PCSK1N C1QTNF4 TBCA AFM NXPH4 RARRES2 GPNMB MEGF10 GSR GNRH1 DES ARMH4 ATP1A2 RPN2 FAM3C APLP1 PGRMC1 SST TUBA1B SIL1 PDGFD IGFBP2 PCDHGC3 FSTL5 SHISA6 DTD1 BCAM LTBP4 GLG1 THBS1 FSTL4 APLP2 SERPINI1 PCDH8 EPHA7 CFB CAMK2B SNCG GPX3 PTPRN OXT MARCKS CRYM SIRPB1 ACHE EFNB2 UACA SCG5 COCH MDGA1 CD14 APP APOC2 CHST10 OLFM2 SPINT2 PPIA CAMK2G EFNA1 NTNG1 NID2 CALM1 DEFA1 TMEM132B SKP1 S100A6 TXNDC5 CTSL ALB B4GALNT1 SCN4B KRT28 NPDC1 QPCT HFE ALDH1A1 CNDP1 INHBB CST3 LTF MT2A C11orf87 GPLD1 PLG FBLN2 FBLN5 CTSF STMN2 CRISP3 HBB SPRING1 F10 ANPEP C4A SYT1 CSF1 SLC5A5 TNFRSF21 MAN1C1 IGSF21 UBQLN1 CALB1 SIRPA ADAM10 LRP8 SERPINF1 FAM20C C9 F9 GZMH LY6H LIPA CA10 VWF HBZ CA2 CSPG5 CBLN4 UQCC4 TF MMP11 MFAP4 COL18A1 SEMA3A PCMT1 POFUT4 TMEM132D SLC39A10 PLGLB1 ACTC1 UNC5C NDST1 IL18BP VGF SULF2 PSAT1 ACACA VTN BASP1 CDH11 CD59 PTPRJ CSF2RA BST1 FGG SHISA7 POTEI OPTN LCP1 ADGRB2 SERPING1 CD81 GPR37 ASTN1 CDH18 HSPA5 CHST3 LMAN2 SELPLG PRDX6 KRT26 MAN1B1 FCGR2A EHBP1L1 C4B COL15A1 XPNPEP1 TPD52 MMP14 CNTN4 PLGLB2 PGLYRP2 MDK BTD VSTM2B LSR NCAM2 COL3A1 HSPA2 PRDX4 COL5A1 THBS2 YIPF3 PGAM1 ITIH3 EMILIN2 MXRA8 CPB1 AHSG RGMA LAMP2 EPHA5 CDH8 CPM SLC38A10 RBP3 CPD PCDH1 NRGN WFIKKN1 SEZ6 ATOX1 VSTM2A FGB GDF11 ADAMTS4 COL6A1 WSCD1 CDH10 AMY1A LRIG2 DBI CDH15 LSAMP LGI1 ROBO2 SHISA5 SEMA6C ENO2 CHI3L1 SEL1L CTBS SEMA4C NTRK3 CAMK2D C1QTNF5 CALML5 MLEC ABI3BP PODXL2 FOLR3 ULBP2 TAGLN FXYD6 GOT2 NLGN1 RTBDN PCSK2 LRRC4 ITM2B BLVRB LBP GAPDH PGM1 MINPP1 MST1 KIAA0319 TRHDE RELN DLD C5 FGL2 GASK1B DNER SERPINF2 NOTCH2 CNTNAP2 POMGNT1 PROCR HYAL1 PGAM4 A2M LAMA5 UBB NEFL KLK6 ICOSLG ART3 NSF GOLM1 ICAM1 MSTN FAM234B LDHAL6A A1BG PLXDC1 FOLR1 LAMC3 TMEFF1 NRN1 FCGBP UBA52 TIMP4 ACTA2 RAD23B FRMPD1 MT1X BSG CSF1R GSN PLD3 GRN GC PIK3IP1 SELENBP1 DGCR2 ATP1B1 ACP2 SEMA6A SF3A1 PLOD3 SPON2 RNASE4 CADM3 CPQ BGN CLN5 HAVCR2 CACNA2D3 SCUBE1 EFNA3 ITIH1 RBP4 CHST15 STMN1 ITGA7 LGALS1 SNED1 HBD ALCAM CYRIB ELN TGFBI ADGRB1 S100B PROC NEGR1 LINGO1 DPP7 STK31 ADA2 NAGA NEO1 HSPE1 CADM2 TKT MMP2 CALR ANGPTL2 CDH1 ADAM11 CACNA2D2 LUM PGLS S100A4 FAH TXNDC17 HPR INPP5D PTPRK ST6GAL2 GPI ADM CBLN1 TPI1 OGN ANXA2 KIAA0319L FRZB CNTFR MCAM ATP6AP1 KCTD12 ACE PCDH9 NAGLU PGRMC2 APOA2 MRC2 FRRS1L CTSZ HABP2 EMILIN1 CPN2 PLXNA2 CCDC126 MDN1 YWHAZ EDN3 MT1B ECRG4 NHLRC3 EFNB1 PI16 PLXNA1 NELL2 TIMP2 SNCA CGREF1 NUCB1 CSPG4 EFEMP2 DCBLD2 GALNS DDB1 NPTX1 NLGN2 CRHBP SRGN CFHR2 SEZ6L2 IGFBP7 PLD5 TMPRSS13 PRDX2 ST8SIA5 SERPINA6 CD93 TALDO1 GDI1 WFDC1 ICAM5 ACYP1 APOM NSG1 TMCC1 KLK11 MAN2B1 SCN2B EPHB6 SORCS2 NCAM1 ADAM15 SDF4 TIMP1 VCAN CD248 CACNA2D1 SLC6A1 FKBP1A FABP3 C1QA TFRC ANG ISLR2 HSPA8 GNS HLA-G ALDOB HEXA NPTXR CNTN6 SRPX OLFML2A MAN1A1 TXN MGAT3 EXOC3L4 SCGB1A1 APOL1 GALNT16 PTGDS CEMIP NPC2 PCSK6 B4GALT5 CENPF SSC5D ST8SIA3 RNASE2 CBLN3 C1QTNF3 HEXB SUN3 RNASET2 DLST VNN1 MFGE8 PTPRR FN1 KLKB1 PEBP4 BLMH IL1RAP FSCN1 IL1RAPL1 CLSTN3 CHRDL1 PLTP GMFB SMPDL3B LAMB1 SPARCL1 SIGLEC5 NRXN2 DNAH5 OLFML3 CA1 NCAN CHID1 OMG SEMA6D IGLON5 AMBP CPAMD8 MIA3 ADAMTS8 C1QC SERPINE2 ROBO1 IGSF1 PCDHAC2 PHLDB3 PCSK9 LDHC SERPINA1 DCN SEMA3B ZNF648 CLSTN1 L1CAM DDR1 KRT5 SCN3B SERPINA10 CPVL AZGP1 APOD FGFR1 BDNF IGFBP3 HS6ST1 KDM2A PDIA4 EXTL2 SCG2 PNOC JAM2 VCAM1 GDA NCMAP DMKN NLGN4X SBSN ENPP4 SLC3A2 PCDHGC5 CADM4 ISLR MT1H UBQLN4 RMDN3 FABP5 SEMA7A PIANP B3GALNT1 SELENOP SERPINA4 GNPTG CD320 CFI THY1 SLIT1 CNTNAP4 ECM2 GINM1 VAPB FGFR2 HSPB1 MEGF9 COL6A2 CTSA RNASE6 LGALS3BP POSTN AKR1A1 HEG1 AXL EFCAB14 PLXDC2 GALNT13 DNAJC3 PCSK5 DDT AMY2A HSP90B1 COL1A1 C1QL3 ECM1 VAMP3 CYCS C8A KRT16 GRIA2 GBA1 LILRA2 CHST12 OLFM1 TCN2 MAPT TNFRSF12A GM2A ADAM23 CD9 IGFALS PLXNB3 ACTBL2 LAMP5 LCN2 SERPINB1 SGCE CXCL16 LGALS3 LFNG DPP3 ADGRB3 UBQLN2 PGK2 B2M ATRN S100A7 CDH22 MIA MT1A PDIA6 CNR1 ADAMTS1 WDR1 ATP1B2 MOG DPP10 LDHA ENO1 RIDA SCG3 PKM PPT1 NTRK2 FCGR2C CDH4 PLEKHB1 PDGFB MAN2B2 CYTL1 CFP CDH7 CTSH DLK2 CRTAC1 SUSD5 LRP1 NBL1 EPDR1 A4GALT PPIAL4G ERBB4 FGFR3 CD200 LOC102723407 TNR TGFBR3 C3 GFRA2 B4GAT1 TATDN1 CHGA FAT2 PPIB CHAD ERAP1 B3GAT3 C1RL YWHAH CD109 KRT1 RTN1 CFHR1 BPNT2 GLO1 ATF6B TAGLN3 SPINK6 LTBP2 CAMK2A PDGFA GANAB IGFBP4 CHGB HPRT1 SYT7 RPS27A TMEM25 GSS PRELP BMP1 GPC1 LAMA4 BMP6 CPE PTPRN2 KITLG CHIT1 LCAT RTN4RL1 HS6ST2 COL6A3 FSTL3 PAMR1 TMEM132E AEBP1 ADAM9 MEGF8 LRG1 KRT6B CTSV SYT2 DSG2 PTPRZ1 HSPA13 SCUBE2 BGLAP VSIG4 LAIR2 LYVE1 ADAM22 UBE2V1 PCSK1 CA4 UNC5B CRELD1 NPTX2 VAMP1 C1QB VMO1 AP2B1 CBR1 PPIAL4C TMEM59L PPIC ARSA HAPLN4 CTSB ROBO4 DIPK1C FCGR3A CLIC4 TEX15 COL4A1 HSPA9 SCRG1 TPM2 TNNC2 FAM171A1 CHL1 MT3 SFRP4 YWHAE VWC2 NPPC F12 MIF SPOCK2 TPM1 QDPR CANX QSOX1 LRRC4B RGMB KIT PVALB GAPDHS ADIRF C2 TNFRSF1A FUCA1 APOA1 LOC102724971 LAMB2 ORM1 PCYOX1 ABCB9 SOD1 HP SORL1 PRG4 CD99L2 COL12A1 SPOCK3 PDIA3 QSOX2 ENTPD6 CA11 NUTF2 VIT NEU1 EPHB2 P4HB CBR3 RELT JAM3 CDH6 GRB2 RECK NRXN3 C8G DPP6 F13A1 PPIAL4D MPZ PRAP1 ENPP6 AGT SEMA6B MB

Column: ALZ-20-6205-s003.xlsx-Sup_Table_4C-Names
Genes (1299): COL21A1 ADGRB3 LAIR1 VNN1 PGRMC2 FMOD FSTL4 CPVL VAT1L APOC2 PI16 PLGLB2 GALNT13 GNAS HSPA1A XAB2 CBLN3 CA4 BCAM KRT16 ST8SIA5 S100A1 ACTB CBLN1 QSOX2 PVALB GNRH1 PLD3 C8A GC CNTN1 KRT14 CCN2 LTBP2 GFRA2 EFNA1 S1PR1 VAPB UBC PCOLCE GMFG NRP2 PCDH10 MCAM RGMA C1R ENPP5 EFEMP1 CXCL16 TXNDC5 APOC1 CDH6 KIAA0319L DCD LRRC4 SLC5A5 IGFBP2 PLGLB1 RBP4 B3GNT2 ART3 A2M GABARAPL2 VMO1 GALNT7 GPX3 HPR MIA3 NAXE PLD4 LGALS1 SIRPG WSCD1 SEMA6C POMC HYOU1 PRG4 DEFA3 GALNT1 CTBS PTPRS A1BG LAIR2 FBLN1 EMILIN2 SPON1 PLXNB2 SPRING1 MAN2B2 GFRA3 HP PCDH8 SST TGFBR3 GM2A MXRA8 DSG2 COL6A3 MAG BMP1 CCK CALY CLIC1 CHRDL1 ALB APOC3 TMEM132E UBQLN2 LAMB1 COL18A1 LOC102723407 HEXB TPM1 KLK11 EPHB6 NPM1 VCAM1 COL12A1 MDH1 CYRIB APOA1 C9 CFHR2 SULF2 TIMP2 WBP2 ABCA2 DISP3 LAMP2 IGSF8 NTNG1 FSCN1 DPP6 TAGLN3 APOH NUCB1 LTA4H PTPRN GALNS EFCAB14 ITIH3 UACA CYTL1 ITIH5 CLN5 AKR1A1 PLXNA2 STX12 CTSB WDR1 TUBA1B RECK TRIM3 SLC39A10 SERPINF2 CPAMD8 MDK FBLN2 ATP1B2 LINGO1 GLRX CACHD1 GALNT10 ADAM23 PDIA3 CBR3 ALDOC MPZ PAMR1 KRT27 B4GAT1 PGM1 LAMA5 CPB2 ICAM1 TMEM132A CA11 NCMAP ADAM11 CTSH GSTP1 HYI C4BPB NXPH4 EPHA4 SERPINA1 DDAH1 SELENOF ASAH1 CADM3 FGB FRMPD1 HBZ SORT1 CLASRP C1orf56 SORCS2 HABP2 ADAMTS2 SERPINI1 MSTN CD14 C2 CDH13 VWA1 CA10 IGF2 SEMA4D ICAM5 SLPI PTPRR PRSS23 USH2A SNCA B4GALT1 RELN CD81 VGF MAN1C1 MAN1B1 CDH22 EPHA7 SPARCL1 GPR158 CBLN2 DDB1 EFNB3 PLS1 ACTC1 NPTX2 TAGLN GGCT LRP1B NLGN4Y VWC2 FAP PDGFD FAM20C CSF1R PRDX1 ORM2 UQCC4 RNASE1 TPI1 JCHAIN SOD1 TMEM132D NPTX1 QPCT GZMH IGSF21 CHST10 DKK3 HFE ITM2C PPT1 SIRPA SLC3A2 NAGA SAA1 NUCB2 KCTD12 PDGFA TCN2 C4A IGLL1 TNXB SELENOP LYNX1 FN1 YWHAB NRGN SERPINA4 MANBA GDI1 QDPR SLC34A3 SEMA3F SNED1 LGALS3 SERPINA10 CDH2 SORCS1 NPTN GPC1 B3GNT9 YIPF3 VCL SHISA8 SYT2 LDHB CLSTN2 PIANP OPTN S100A7 AEBP1 HS6ST1 CTSV GRIA2 COL1A2 SORL1 ADAM22 SPINK6 SYT1 RCN2 CDH3 LIPA DOCK10 APOA2 F5 NSG1 SERPINA6 SIL1 MDGA2 C11orf87 DMKN NAGLU WDR11 PCDHGC5 NME1 LUM KRT9 ESAM GASK1B NFASC NCAN RAB35 DSC3 NLGN2 PRKAR1A PSAP FKBP2 SERPINB1 SERPINC1 PON1 SPOCK3 UBE2V1 CARTPT SMPDL3B NDRG4 INHBB TK2 VSIG4 PNOC TUBA1C SHISA4 SIRPB1 PLTP SELENOM GOLIM4 ESD NLGN1 ACTA2 SCUBE1 PBXIP1 PCSK1 TGOLN2 RNASE6 TTR KRT26 CRISP3 CSTB NPDC1 PLXNA1 NRN1 PCYOX1 LFNG LRRTM2 CSF1 TYRO3 IFI30 NENF B4GALNT1 ADAM9 PROZ LRP11 GBA1 SELL KLK7 MDGA1 TMED7 ICAM2 A4GALT ULBP2 EFNB2 CD200 FSTL5 CHAD PON3 MYOC NPC2 MMP14 CD248 CDH8 GOT2 BMP6 FETUB HSPA6 PLOD3 PRAP1 UNC5B MEGF8 ENPP6 GSTO1 THBS2 CLEC3B ISLR2 HSPA13 SPP1 CNTFR CD109 UGT8 PZP C1RL FXYD6 PTPRK KDM2A TTLL6 TPM2 ABHD14A BTD APP C6 CALM1 HSP90B1 IL6ST SEMA3G RCN1 MIA ADAMTS8 ACTA1 PGLYRP2 THBS4 F10 LTF DNER NPTXR PTN HBA1 DNAAF1 C1QC ACACA MFRP TWSG1 ACAN CD163 UBE2L3 METTL18 HAPLN4 GDI2 LRRC4B NTM MXRA7 STC2 FUCA1 THBS1 FABP3 NME2 NEFL IGF2R SPOCK1 C1QL3 PSAT1 MARCKS ARSA PRCP SEL1L S100B OPCML AJAP1 ACTG1 HDHD2 GAA CPN2 ASTN1 ITGBL1 FCGR3A PRRG1 NCAM2 LYZ C1QB HPX CGREF1 TF GRN BLMH C1QTNF1 TPP1 MANSC1 ENTPD6 AXL TAC3 SDF4 NDRG2 CNTN2 B3GALNT1 MMP11 LOC102724971 NTRK2 EPHA5 GLOD4 C1QA COL4A1 METRN PROCR MLEC RNASE4 PTPRF TMEM25 FRRS1L MEGF10 SIGLEC14 GDA ANXA2 CSPG4 OMD PCDH7 CNR1 FGL2 CD59 CHGB SEMA7A FBLN7 RGMB CLUL1 OGN CTSL IL18BP WFIKKN1 CLEC11A CFI IGFBP5 ADM LGALS3BP AMY2B KRT2 PCSK1N APOD DPP7 SSC5D ABI3BP C4B MT1E TMEM59L SCG5 EXT1 HLA-G DBI TMPRSS13 CTSZ EXOC3L4 SEMA3C NRXN3 SAA2 KNG1 FGFR2 SEMA3A EMILIN3 SORCS3 COL4A2 CRISPLD1 ATP1B1 NEGR1 LAMC3 SERPINA5 TNC KRT222 HYAL1 PEBP1 SRPX LAMP1 ANG AZGP1 SLC6A1 HSPG2 GNPTG CAMK2A ATOX1 SCN3B SIGLEC5 YWHAZ IGFBP6 DEFA1 S100A6 LRP8 PPIAL4A XXYLT1 NEU1 PRELP HTRA1 CTSD NRXN1 TATDN1 IL1RAP CUTA RNASE2 C4BPA HGFAC MERTK F9 C8G LDHAL6A PAPLN COCH FCGR2C HS6ST3 DPT COL6A2 SPINT1 GOLM1 OR2AG2 CYCS CNTN3 FGG LMAN2 PPIC EFNA3 AHSG BASP1 GALNT15 TGM4 CEMIP BSG TNNC2 L1CAM KRT24 ENPP2 MASP1 SH3BGRL PPP5C UCHL1 CD99L2 LYVE1 TAC1 AMY2A CTSK UBB RBP3 SEMA4B JAM3 CDH15 NEO1 CXCL12 B2M PEPD ALDOA OLFML2A PDGFRB BPNT2 APMAP PRNP PLXDC1 SNCG ENDOD1 AGT PLA2G15 SEMA4C CNTNAP5 SPARC ATF6B TNR POTEF MB POSTN PARK7 SEZ6L2 STAB1 VCAN HSPA8 SQSTM1 HJV NUTF2 TMSB10 DSC2 HEG1 PODXL2 PCDHAC2 TIE1 CNDP1 HSPA5 RAD23B WFIKKN2 HBB ACTBL2 HSPA9 SEZ6L DAG1 FCN3 FSTL1 PLXNB1 PRRT2 COL28A1 THY1 TMSB4Y SCUBE2 PREP TRHDE C3 BGN TNFRSF21 APOF MGAT3 SERPING1 RNF13 MGAT5 COMP GAPDHS ITIH1 PCDH1 CAPG NXPH1 ITGA7 GOLM2 GLDN GPNMB SHISA6 CSF2RA GOT1 TMSB4X DNAH5 CHRD MMP2 MT2A CPE SYT7 CFH TNFRSF12A BDNF F2 DLD CDH11 CAT P4HB ERAP1 STK31 MAN2A1 XPNPEP1 RMDN3 SPINT2 GINM1 RTN4RL2 SEMA6B SMPDL3A SHH PTPRG ECRG4 COL4A5 TBCA BCAN EPDR1 TGFBI SAA4 CTSC APLP1 DDT TMCC1 CACNA2D3 VWF NEDD8 OMG EGFR SELPLG TIMP1 FTH1 OLFM1 SERPINE2 ORM1 TMEM132B GPR37L1 CACNA2D1 PRKCSH SERPINA7 STMN4 AGA IGFBP4 ING2 CCL14 KIAA0319 FAT2 IGLL5 CA1 PCSK5 LCAT GSN ACYP2 LMAN1 FAM3C GALNT17 HLA-DRA MMRN2 FGFR1 STMN2 MAPT ADGRL1 SCRG1 VSTM2B CADM4 FOLR3 LILRA2 SPOCK2 PPIA PENK GPLD1 UBQLN1 PLXNB3 GANAB NRP1 MT1A ITM2B ANXA5 DNAJC3 PCDH9 CDH7 XYLT1 AFM NGFR MOG ELN MT1H TFPI ZP2 ITIH2 NPPC IGFBP7 PGLS PPIAL4C DDR1 MIF APOL1 CST3 KRT6B KIT LAMA2 ICOSLG PRDX4 SUN3 TIMP4 MFGE8 CDH4 CD93 MGAT2 ADAM15 ENO2 ROBO2 MGAT1 CHST8 CELSR2 SLC38A10 CHST15 HEXA DES CSPG5 ADAM10 YWHAG MEGF9 KLKB1 EFNB1 CDH1 SBSN PDIA6 FITM1 COL6A1 GSS CHIT1 CAMK2D SIAE PRSS2 POTEE RNASET2 RAB1A SERPINA3 NOTCH3 ADAMTSL2 SYT4 TUBA1A KRT28 SEMA6A MST1 PLBD2 DRAXIN NELL2 PCDHGC3 NOTCH2 CALB1 QSOX1 CALR CANT1 SH3BGRL3 DIPK1C ANGPTL2 CHST12 NCSTN MRC1 SOD2 DCC CRB2 KRT10 PTPRJ IGSF1 MDN1 AP2B1 CACNA2D2 IL1RAPL1 CADM2 PGK1 FOLR1 HAVCR2 GPX5 ADIRF STMN1 CD99 MDH2 ADGRL3 NRXN2 MFAP4 CHI3L2 LRRN1 GRB2 ATP6AP2 PFN1 CDH10 MELTF ATP6AP1 ENO1 CNTN6 PDGFB LDHA TEX15 CLSTN3 SERPINB6 AMY1A IFNAR2 CTSA SMPD1 DLK2 SLITRK1 CFL1 CDH9 ADAMTS4 ISLR MYDGF SGCE OR2AG1 TFRC CRELD1 NLGN4X PPIAL4D MRC2 GPC4 AMBP LAMB2 FCGBP CNTNAP4 RTN4R ROBO1 CHID1 ALDH1A1 CFB BST1 SCN2B PTPRD C5 MT1F ABCB9 HPRT1 CTSO ECM1 KLK6 CDH20 LSR LGI1 ARMH4 CETP PROS1 KRT18 F13B PVR GPX6 PTPRN2 KRT5 CHGA FKBP1A LRG1 CADM1 BCHE CDH5 KITLG LY6H PITHD1 F12 ALDOB C1QTNF3 CNTN4 SERPIND1 CD44 GALNT16 CTSS PCDH17 KRT12 CRABP1 OLFML3 IGLON5 NPY UBQLN4 SMOC1 ST8SIA3 CPXM2 ACE POMGNT1 LAMC1 FAM234B CPM CENPF ST6GALNAC1 GAPDH PGK2 MT1G SCG2 HRG SHBG SERPINF1 UNC5D MATN2 MGP CNTNAP2 PRDX6 CBR1 DLST CLU RIDA ADGRB2 INPP5D MSLN MAN2A2 VAPA KIAA1549L FABP5 SEMA3B MAN1A1 EFEMP2 COTL1 PTGDS OLFM2 F11 B4GALT5 CCER2 ASPH PAM PLG CD55 CD5L APCS DIPK2B NBL1 EPHB2 C8B CCDC126 TALDO1 CHL1 CFHR1 LBP PIGR APLP2 CKB DTD1 NECTIN1 PCSK6 NCAM1 IFNAR1 COL5A1 PILRA PRRT3 CLUH IDS CFP SCGB1A1 FAM171A1 PIK3IP1 LCP1 C1QTNF5 SEZ6 ACYP1 ALCAM PTPRZ1 ACHE ENPP4 CLSTN1 IGFBP3 COL1A1 ERP44 EPHA10 ANPEP VSTM2A CFD UBA52 UNC5C GGH RAB1B PPIAL4E HS6ST2 EXT2 PCSK2 ANXA1 GALNT2 NICOL1 GALNT6 PTPRT SRGN SLITRK5 SPON2 LTBP4 FURIN GPI FBN1 ST6GAL2 FGA DGCR2 LAMA4 TKT NID2 GMFB NELL1 BLVRB AGRN HSPB1 NDST1 HSPA2 CBLN4 APOB APOA4 WFDC1 C1S PLXDC2 SKP1 PEBP4 GAP43 MMP17 CTHRC1 SEMA6D CFHR3 ADGRB1 CP PCMT1 TTN LGMN CRTAC1 COLEC12 TAFA2 JAM2 MSN FUCA2 ECM2 DPP10 TAFA5 LDHC PKM ERBB4 PPIAL4G FAIM2 VTN FBLN5 PGRMC1 CEL POFUT4 ATRN SCG3 APOE CRHBP PRDX2 YWHAH HBD SLITRK4 FCGR2A RPS27A CRYM PLD5 OXT C16orf89 MINPP1 FOLR2 EIF4G3 LTBP1 PPIB ROBO4 WFDC2 PDYN NSF VIM CPB1 TPBG HEPACAM GPR37 RTN1 TMEFF1 PRSS1 DCN MT1B ADA2 HK1 SFRP4 COL15A1 CDH18 C1QTNF4 MT1X COL3A1 ZNF648 SF3A1 FSTL3 PGAM1 APOM CPQ OAF TXNDC17 PHLDB3 EDN3 CPN1 IGFALS ITIH4 TMEM132C YWHAE CTSF TPD52 GLO1 GALNT18 LCN2 PGAM4 MAN1A2 CAMK2B CANX NQO2 FGFR3 GNS RARRES2 ANGPTL7 SPINK1 SLIT1 GDF11 HSPE1 MESD SHISA5 HAPLN2 GRIA4 JAG1 IMPA1 EXTL2 CD320 CDKL1 CLIC4 PALM LRP1 DNASE2 EMILIN1 POTEI GAS6 VASN LSAMP F13A1 KRT1 PDIA4 CXADR CA2 NID1 SELENBP1 ADAMTS1 LRTM2 RTN4RL1 S100A4 MAN2B1 ACTG2 CALB2 NPEPPS SOD3 FAH MT3 CLMP NRCAM MANEAL PLEKHB1 PLOD1 FRZB DMXL2 CPD NTRK3 GSR SCN4B COL14A1 CHI3L1 METRNL TXN GLG1 FLNA FAM174A TREM2 CST6 SUSD5 FCGR3B C7 PROC CD9
